Paper: PMC7666137
Gene lists read by software from the paper's tables and supplementary files (Rummagene). Names were converted to human gene symbols, whatever the organism studied; row order is not kept.

Column: 41698_2020_136_MOESM1_ESM.xlsx-Co-occurrence_table-A
Caption: and ICP was individually analyzed, and statistically significant relationship was presented in Supplementary Table **1**  Supplementary Table 1. Co-occurrence between genetic alterations of ICPs and TIME factors in pancreatic cancer
Genes (72): ADA, ANXA1, ATF6, ATG16L1, ATPAF2, BAK1, BECN1, CASP3, CASP8, CCL22, CD200, CD274, CD48, CD70, CD80, CD86, CDK2, CDK4, CXCL5, DCT, DNMT1, EGFR, EIF2A, EIF2AK3, EZH2, GLS2, HDGF, HGF, HHLA2, HIF1A, HSP90AA1, ICOSLG, IFNAR2, IFNGR1, IL10, IL18, IRF3, LDHA, LGALS9, MAP1LC3B, MET, MLKL, MMP1, MUC1, MUC16, NECTIN2, NT5E, PADI4, PDCD1LG2, PDIA3, PKM, PVR, RIPK3, S100A9, SIRT1, SLC16A1, SLC16A3, SLC2A1, SLC2A4, STAT3, TGFB1, TNFRSF14, TNFRSF1A, TNFSF18, TNFSF4, TNFSF9, TRADD, TYRP1, VEGFA, VSIR, VTCN1, XIAP

Column: 41698_2020_136_MOESM1_ESM.xlsx-Co-occurrence_table-B
Genes (73): ADA, ANXA1, ATF6, ATG16L1, ATG4A, ATPAF2, BAK1, BECN1, CASP3, CASP8, CD200, CD48, CD70, CD80, CD86, CDK2, CDK4, CDK6, CDKN1B, CXCL5, DCT, DNMT1, EGFR, EIF2A, EIF2AK3, EZH2, GLS2, HDGF, HGF, HIF1A, HSP90AA1, ICOSLG, IFNAR2, IFNGR1, IL10, IL18, IRF3, LDHA, LGALS9, MAP1LC3B, MET, MLKL, MMP11, MMP2, MMP3, MUC1, MUC16, MYC, NECTIN2, NT5E, PADI4, PDCD1LG2, PKM, PVR, RIPK3, S100A9, SIRT1, SLC16A1, SLC16A3, SLC2A1, SLC2A4, STAT3, TGFB1, TNFRSF14, TNFRSF1A, TNFSF18, TNFSF4, TNFSF9, TRADD, TYRP1, VEGFA, VSIR, VTCN1
